Paper: PMC5698962
Source: Rummagene, which extracts columns of genes from supplementary tables. Genes are given as human symbols even where the study used another organism, and not in the table's order.

Column: 12913_2017_Article_2706.nxml--Item_groups
Caption: The responses to different items in the NCQ-N are described in Table **2**  Responses to each itemsa in the Norwegian version of Nijmegen Continuity Questionnaire (NCQ-N) in a survey among patients referred to somatic rehabilitation in Western Norway (N = 984)About GPGP1GP3GP4GP5GP6GP7GP8Team primary careTPC1TPC2TPC3TPC4About specialistSP1SP2SP3SP4SP5SP6SP7SP8Team specialised careTSP1TSP2TSP3TSP4Between GP and specialistTB1TB2TB3TB4
Genes (18): REEP5 SP8 TPCN2 SP3 CD36 SP6 SP2 SP4 SP7 TPCN1 THBS4 THBS2 THBS3 SP5 SP1 GP5 GP6 GTPBP1
